Paper: PMC9213082
Source: Rummagene, which extracts columns of genes from supplementary tables. Genes are given as human symbols even where the study used another organism, and not in the table's order.

Column: tp-106-1351.nxml--Antibody_name
Caption: then incubated with the primary antibody overnight. The antibody information is shown in Table **1**  The antibody informationAXLp-AXLGas6IL-1βIL-6TNF-αBAXBcl-2c-Caspase-3SOCS-1SOCS-3TLR4TRAF6MYD88IκBαp-P65β-Actin
Genes (9): IL6, AXL, BCL2, TRAF6, SOCS3, SOCS1, TLR4, BAX, MYD88
